Paper: PMC9245446
Gene lists read by software from the paper's tables and supplementary files (Rummagene). Names were converted to human gene symbols, whatever the organism studied; row order is not kept.

Column: v1.xml-Table_2-Cytokine
Genes (9): IL7 IL2 IL18 IL6 IL17A IL15 IL9 IL13 IL3
